Paper: PMC10667679
Gene lists read by software from the paper's tables and supplementary files (Rummagene). Names were converted to human gene symbols, whatever the organism studied; row order is not kept.

Column: fmolb-10-1297774.nxml--Unnamed_0
Caption: MIEN1, PLCXD3, FAM189A1, WT1, SMAD9, INS, UCN3, RCOR2ASCL5, AGT, DUSP27, VSIG8, NEUROD2 was established (**Table 1**)  Prognostic risk model for cervical cancer with radiotherapySPRY4DUSP27FAM189A1AGTASCL5SMAD9NEUROD2PLCXD3MIEN1VSIG8UCN3INSRCOR2WT1
Genes (13): AGT ASCL5 ENTREP2 INS MIEN1 NEUROD2 PLCXD3 RCOR2 SMAD9 SPRY4 UCN3 VSIG8 WT1
